Paper: PMC13574812
Gene lists read by software from the paper's tables and supplementary files (Rummagene). Names were converted to human gene symbols, whatever the organism studied; row order is not kept.

Column: 41467_2026_76665_MOESM9_ESM.xlsx-sheet-Supplementary_Data_7_Antibody_information
Genes (23): AAK1 ATM BAG6 BRD1 BUB3 CDC27 CTNNBL1 DDB1 DDX4 EIF4E EZH2 GAPDH LAMP1 MAEA MBNL2 PBRM1 RAD51 RPA2 SS18L1 TBK1 U2AF1 XRCC1 YTHDF2
